Paper: PMC10570686
Source: Rummagene, which extracts columns of genes from supplementary tables. Genes are given as human symbols even where the study used another organism, and not in the table's order.

Column: can-23-0748_supplementary_table_2_suppst2.docx-0-Reference_genes
Caption: List of reference genes, tissue markers genes and top circular RNAs for which nanostring nCounter probes were designed  Click here for additional data file
Genes (72): ITGA7, CSNK1G3, UBXN7, FBXW7, ACTA2, ABR, PDE4D, CCDC66, ESYT2, PHC3, ACTB, CDX2, VIM, SETD3, ZNF91, TNFRSF21, FKBP8, DES, MAN1A2, NFATC3, HIPK3, TPST2, RBM23, SPECC1, KIF18B, MRPL19, MED13L, SF3A1, SATB2, FCGBP, VAPB, RPL18A, GSE1, CORO1C, MTCL1, ZKSCAN1, SMARCA5, SAFB2, RAB3IP, SLC25A43, ZNF609, BNC2, CDYL, CAMSAP1, XPO1, RPL13, ELK4, PUM1, CCDC124, RARS1, ERGIC1, UCK2, FNDC3B, ATP5F1C, LRBA, FAT1, ATP1A3, RHOBTB3, MFNG, SLC45A4, MINK1, KRT8, FCHO2, ASXL1, MFN2, PIMREG, ZBTB44, AKAP12, NUP214, N4BP2L2, ANKRD12, SLC8A1
